Gene lists read by software from the paper's tables and supplementary files (Rummagene). Names were converted to human gene symbols, whatever the organism studied; row order is not kept.

Genes (51): ANXA8, FOXL2, BIN1, HNRNPD, RUNX1, CUX2, WT1, CDKN2A, CARD11, HIP1R, FLT4, STAT5A, SHC1, NOS2, GLI2, XIAP, RALGDS, COMMD3, SUMF1, ETV1, KDM6A, SPANXB1, GSTT1, CTSB, ZMIZ1, DNMT3A, MSR1, JAK2, TRIB2, KIR2DL1, CSF1R, PIK3CD, MOV10, VAC14, BRWD3, IKBKB, RET, RECQL4, MELTF, BCAR1, KMT2D, NDRG4, EBF1, ACE, PITX2, MXI1, DMBT1, DAB2IP, MPL, MYO18A, FES
Column: 13277_2016_5181_MOESM1_ESM.xlsx-Foglio1-Unnamed_4
Caption: CNAs each. No shared CNAs were found on chromosomes 6, 18, and Y (Table **S1**)  Shared copy number alterations in normal samples. (XLSX 16 kb)

Paper: PMC5097093
